Paper: PMC7358358
Source: Rummagene, which extracts columns of genes from supplementary tables. Genes are given as human symbols even where the study used another organism, and not in the table's order.

Column: Table_2.XLSX-Sheet1-Supplementary_Table_S2_Immune_genes_associated_with_immune_response_and_immune_system_process
Caption: the Molecular Signatures Database, which were associated with immune response and immune system process (**Supplementary Table S2**)  Click here for additional data file
Genes (312): ACIN1 ACKR2 ACKR4 ACVR1B ACVR2A ADGRE5 AIM2 AIMP1 AKT1 ALAS2 ANXA11 APLN APOA1 APOA2 APOBEC3F APOBEC3G AQP9 ARHGDIB ATP6V0A2 AZU1 BCAR1 BCL10 BCL2 BLNK BNIP3 BNIP3L BST1 BST2 C1QBP C2 C5AR1 CADM1 CALCA CARTPT CCL18 CCL19 CCL2 CCL20 CCL21 CCL22 CCL23 CCL24 CCL25 CCL26 CCL27 CCL4 CCL5 CCR1 CCR2 CCR4 CCR5 CCR6 CCR8 CCR9 CD164 CD1D CD2 CD22 CD24 CD274 CD276 CD28 CD34 CD3D CD3E CD4 CD40LG CD47 CD7 CD74 CD79A CD79B CD83 CD86 CD96 CDC42 CDK6 CEACAM8 CEBPB CHST4 CHUK CIITA CKLF CLEC7A CMKLR1 CNIH1 CNR2 COLEC12 CRTAM CSF1 CST7 CTLA4 CTSC CTSE CTSG CTSS CX3CL1 CXCL12 CXCL13 CXCL8 CXCR2 CXCR4 DCSTAMP DEFA1 DEFB1 DEFB118 DEFB127 DMBT1 DOCK2 DPP4 DPP8 DYRK3 EBI3 ELF4 ELP1 ERAP2 EREG ETS1 FCAR FCGR2B FCGR3A FCGRT FCN1 FCN2 FOXO3 FOXP3 FYB1 FYN GBP2 GEM GLMN GPR183 GPR65 GTPBP1 GZMA HAMP HCLS1 HDAC4 HDAC5 HDAC7 HDAC9 HELLS HRH2 ICOSLG IFI16 IFI6 IFITM2 IFNK IFNL1 IFNLR1 IGSF6 IK IKBKG IL10 IL10RB IL12A IL12B IL15 IL16 IL17A IL17B IL18 IL18BP IL1R2 IL2 IL21 IL27 IL27RA IL2RA IL2RG IL31RA IL32 IL4 IL4R IL6 IL6R IL6ST IL7 IL7R INHA INHBA INS IRAG2 IRF8 ITGB2 JAG2 KAT6A KAT8 KIR2DL1 KIR2DL3 KIRREL3 KMT2A KRT1 LAT LAT2 LAX1 LCK LCP2 LDB1 LIG3 LILRB2 LST1 LTB4R LTF LY75 LY86 LYN MADCAM1 MAFB MAL MALT1 MAP3K7 MAP4K1 MAP4K2 MBL2 MBP MIA3 MLF1 MMP9 MNX1 MR1 MS4A1 MS4A2 MYH9 NCF4 NCK1 NCK2 NCOA6 NCR1 NFAM1 NFIL3 NHEJ1 NLRC3 NOTCH2 NOTCH4 OPRD1 OPRK1 PAX5 PDCD1 PF4 POU2AF1 POU2F2 PREX1 PRG3 PRKRA PRL PSMB10 PTAFR PTGDR2 PTGER4 PTPRC PYDC1 RAG1 RASGRP4 RFX1 RGS1 RPS19 RSAD2 RUNX1 S1PR4 SART1 SCG2 SCIN SECTM1 SEMA3C SEMA4D SEMA7A SFTPD SIRPG SIT1 SKAP1 SLA2 SNRK SOCS5 SOD1 SP2 SPACA3 SPI1 SPINK5 ST6GAL1 SYK TAPBP TARBP2 TBX1 TCF12 TCF7 TENM1 TGFB1 TGFB2 THY1 TLR4 TLR7 TLR8 TNFAIP1 TNFRSF14 TNFRSF4 TPD52 TRAF2 TRAF6 TRAT1 TREM1 TREM2 TRIM22 UBE2N VIPR1 VTN WAS YTHDF2 ZAP70 ZBTB16 ZEB1 ZNF675

Column: Table_6.XLSX-corlnc-Supplementary_Table_S6_Hub_immune_genes
Caption: Based on 86 model-related immune genes (**Supplementary Table S6**)  Click here for additional data file
Genes (86): ACIN1 ACKR4 APOA1 AZU1 BCAR1 BCL10 BNIP3 BNIP3L BST1 CCL23 CD164 CD2 CD22 CD274 CD276 CD28 CD74 CD86 CEACAM8 CKLF CLEC7A CMKLR1 CNR2 CST7 CX3CL1 CXCL13 CXCR2 CXCR4 DEFA1 DMBT1 DOCK2 EBI3 ERAP2 ETS1 FCAR FCGR3A FCGRT FOXO3 FYB1 GBP2 GLMN GPR183 HCLS1 HELLS HRH2 IFNL1 IGSF6 IKBKG IL10RB IL12B IL17A IL17B IL18 IL18BP IL32 IL4 IL6R IL7R INHA KMT2A LAX1 LIG3 MBP MS4A1 MS4A2 NLRC3 NOTCH4 OPRK1 POU2AF1 PRG3 PTGER4 RFX1 RGS1 RUNX1 SCG2 SEMA4D SFTPD SIRPG SNRK SPACA3 TCF7 THY1 TNFRSF14 TRAF2 TREM2 UBE2N
